Paper: PMC5904148
Source: Rummagene, which extracts columns of genes from supplementary tables. Genes are given as human symbols even where the study used another organism, and not in the table's order.

Column: 41467_2018_3803_MOESM4_ESM.xlsx-selecetion_as_for_GE-gene_name
Caption: We recently analyzed the capacity of different B-cell-stimulating factors to induce proliferation in MYC-deprived cells**1**  Supplementary Data 1
Genes (12): ACLY, ACO1, ACO2, GLS, GLUD1, GOT1, GOT2, IDH2, IDH3A, PPAT, SDHA, SDHB
